Gene lists read by software from the paper's tables and supplementary files (Rummagene). Names were converted to human gene symbols, whatever the organism studied; row order is not kept.

Genes (11): F7, F9, F8, F11, F10, F2, F12, MAMLD1, F5, ATP5PF, F3
Column: 41598_2024_Article_81918.nxml-Table_1-Batch; 41598_2024_Article_81918.nxml-Table_3-Formulation_code; 41598_2024_Article_81918.nxml-Table_5-Formulations; 41598_2024_81918_MOESM2_ESM.docx-1-Formulaions

Paper: PMC11707343
